Paper: PMC3342366
Source: Rummagene, which extracts columns of genes from supplementary tables. Genes are given as human symbols even where the study used another organism, and not in the table's order.

Column: fimmu-02-00012.nxml--Genetic_defect
Caption: TRECs can be reliably detected with TaqMan-based real-time quantitative (RQ-) PCR (Figure 2; Table **1**)  Application of TREC and/or KREC analysis in newborn screening to identify immunodeficient patients with various types of genetic defects that result in extremely low total T- and/or B-cell numbersKRECIL2RGIL7RAJAK3RAG1RAG2Artemis (DCLRE1C)LIG4DNA-PKcsADAPNPAK2CD3ECD3DCD3GCD3ZCD45CORO1A22q11.2 deletionBTKIGHMBLNKCD79ACD79BL14.1
Genes (20): CD79B, CORO1A, CD3G, CD247, PRKDC, ADA, PTPRC, AK2, PNP, CD3D, LIG4, CD3E, RAG1, RAG2, JAK3, BLNK, IL2RG, BTK, CD79A, IL7R
